Paper: PMC9720402 (part 1 of 2)
Gene lists read by software from the paper's tables and supplementary files (Rummagene). Names were converted to human gene symbols, whatever the organism studied; row order is not kept.

Column: Table2.xlsx-Table_S2-Unnamed_3
Caption: Click here for additional data file
Genes (885): A4GNT, ABCA12, ABCB6, ABCC9, ABI2, ACAD9, ACER2, ACKR3, ACO1, ACP1, ACSL3, ACTA1, ACTN1, ADAMTS7, ADAMTSL1, ADAP2, ADARB2, ADCY1, ADCYAP1R1, ADGRB1, ADGRB3, ADGRL3, ADGRL4, AFF3, AFG1L, AGAP1, AGPAT4, AGRP, AGTR1, AHCTF1, AKAP6, AKAP9, ALDH1A3, ALDOB, ALDOC, ALKAL2, ALLC, ALOX5AP, ALPK2, AMDHD2, AMER1, ANGPT1, ANKRD13B, ANKRD44, ANKZF1, ANTXR2, AOPEP, APBA1, AQP1, AQP3, AQR, ARFGAP1, ARFGAP3, ARHGAP24, ARHGAP5, ARHGEF12, ARHGEF18, ASAP1, ASB1, ASB12, ASB13, ASB18, ASS1, ASTN2, ATAD5, ATG7, ATG9A, ATP6V0C, ATP6V0D1, ATP9B, ATPSCKMT, ATRX, AUH, BAHD1, BANK1, BAZ2B, BBS9, BBX, BCAS1, BCL2L14, BDH2, BEGAIN, BLOC1S6, BLTP2, BMP3, BMPER, BMPR2, BRINP3, BRS3, BRWD1, BSG, BTBD9, BTC, BTF3L4, C1QL3, C2CD5, C5orf34, C9orf72, CACNA1B, CACNA1C, CACNA1H, CACNA2D1, CALB1, CALCR, CALCRL, CALHM1, CALHM2, CALHM3, CALN1, CAMK2B, CAMK4, CAP1, CAPN6, CAPZA3, CARF, CBLB, CCDC12, CCDC171, CCDC91, CCND2, CCNDBP1, CCNE2, CCPG1, CCR6, CCSAP, CCSER2, CD247, CD28, CD44, CD99L2, CDC23, CDC34, CDH11, CDH13, CDH8, CDK15, CDON, CELF2, CENPK, CENPP, CEP112, CEP128, CEP43, CEP85, CFAP263, CFAP99, CH25H, CHEK1, CHRM3, CHST13, CHST14, CIAO2A, CISD2, CLASP2, CLPTM1L, CMTM3, CMTM4, CMTM8, CNOT4, CNR2, CNTN5, COBL, COCH, COG5, COL17A1, COL22A1, COL6A3, COPG2, CORIN, CORO6, COXFA4L3, CPLX1, CPNE1, CPPED1, CPT1A, CPZ, CRACD, CRB2, CREG1, CRHR1, CRIM1, CRLF3, CRYBG2, CRYM, CSMD2, CSTA, CTLA4, CTNNA3, CTNNB1, CYB5R1, CYFIP2, CYP3A4, CZIB, DACH2, DAGLB, DAW1, DCLK1, DCLK2, DECR1, DEGS2, DENND1A, DENND5B, DES, DISC1, DLC1, DLG1, DLG3, DLG5, DLGAP1, DLGAP3, DLGAP4, DLX5, DLX6, DNAJB2, DNPEP, DOCK10, DOCK4, DOK2, DOP1B, DPYSL3, DRC11, DSCAM, DSEL, DSP, DTNBP1, DUSP16, E2F1, ECM2, ECPAS, EDAR, EDN3, EEF1A1, EEF1A2, EFR3A, EGR1, EHF, EI24, EIF3M, ELAVL2, ELOA, ELOVL4, ELOVL6, ELP4, EML5, ENAH, ENDOG, ENTPD3, ENTREP1, EPB42, EPCAM, EPHA3, ERBB4, ERC1, ERC2, ERGIC1, ETNK1, ETS2, EVC2, EVL, EXOC7, FAM120B, FAM135B, FAM13C, FAM162A, FAM177A1, FAM53A, FAR2, FARS2, FASLG, FBH1, FBLIM1, FBLN5, FBXL2, FBXO11, FBXO40, FGD3, FGF12, FGFR2, FHIT, FIG4, FIGN, FN1, FOXJ1, FOXJ2, FOXP1, FOXP4, FRMD4B, FRMD7, FSTL5, FUBP3, FUCA1, GABPB1, GABRG1, GALE, GALNT13, GALNTL6, GAS7, GBE1, GBX2, GCC2, GCK, GET1, GFRA3, GGH, GHR, GHRHR, GINS3, GJA4, GJB5, GLB1L, GLIS1, GLP2R, GLRA1, GLRA3, GLRB, GMIP, GNAI1, GOLGA4, GPAM, GPATCH2, GPD1L, GPR139, GPR156, GPR50, GPR63, GRB2, GRHL3, GRID1, GSK3B, GSR, GTF3A, GTSF1, GULP1, GYS2, HDAC10, HEATR5A, HECTD1, HES5, HGFAC, HHLA1, HIKESHI, HMGB3, HMGCL, HMGCS1, HMGN1, HPGD, HS3ST5, HSD11B2, HSD17B3, HTATSF1, HTR3A, HTRA3, IFIT5, IGFBP5, IGSF6, IGSF9B, IKZF2, IL1RAPL1, IL1RAPL2, IL22RA1, IMMP1L, INO80D, INPP4B, INTS13, INTS8, IPPK, IQGAP2, IQSEC1, IRS1, ITGA4, ITPR2, JAKMIP2, KANSL1L, KAT6B, KBTBD3, KBTBD8, KCNAB1, KCND3, KCNJ6, KCNK16, KCNK17, KCNK9, KCNQ3, KCNQ5, KDELR2, KDM3B, KHDRBS2, KHDRBS3, KIAA0825, KIAA0930, KIAA1328, KICS2, KIF24, KIF26B, KIF6, KIFBP, KLF12, KLF13, KLF6, KMT2C, KPNA1, LACTB2, LATS1, LCA5L, LDHB, LETM1, LETM2, LEUTX, LGI3, LHFPL6, LIMS1, LIN28B, LIPA, LMX1B, LNX2, LPAR1, LPAR5, LPCAT1, LRATD1, LRFN2, LRP1B, LRP5, LRP6, LRP8, LRRC18, LRRC8A, LRRC8D, LRRFIP1, LRRK1, LRRTM3, LYN, LYPLA2, LYPLAL1, LYRM4, MAB21L1, MAF, MAGI1, MAGOH, MAML2, MAP10, MAP2, MAP3K21, MAP3K4, MAP4K3, MARCHF4, MARCHF7, MARK1, MAST4, MBNL3, ME3, MED13L, MED21, MEF2D, MELTF, METTL16, METTL24, METTL9, MFSD6, MID1, MIF4GD, MIX23, MLPH, MMP16, MOB3B, MOGAT1, MORC4, MORF4L2, MREG, MRPL23, MRPL50, MRPS17, MRPS7, MSANTD4, MSH6, MTIF3, MTMR1, MTMR8, MTO1, MTR, MYLK3, MYO3B, MYO7A, MYOM3, MYT1L, NAV2, NBEA, NBEAL2, NCAM2, NCBP2, NCOA7, NDRG3, NDRG4, NDUFS1, NDUFS4, NEBL, NECAB3, NEDD9, NEMP2, NEO1, NET1, NEU2, NEURL1B, NFIL3, NFKB1, NGEF, NGLY1, NIPSNAP2, NKAIN2, NKAIN3, NKRF, NMB, NMNAT3, NOL6, NOVA1, NPAS3, NPBWR1, NPSR1, NR2F2, NR3C2, NRG2, NRK, NRXN3, NSD3, NSG2, NTM, NTNG1, NTPCR, NTSR1, NUDCD3, NUDT2, NUP133, NUP43, NWD2, NXNL1, OCA2, ODF2L, OGDHL, OPCML, OPN3, OSBPL5, OSBPL6, OTUD4, OTUD7A, OXSM, PACC1, PACRG, PACSIN2, PAIP1, PALM2AKAP2, PAM, PANK1, PANK4, PAPPA, PARD3, PARD3B, PARVA, PARVB, PARVG, PAX3, PCDH15, PCDH7, PCF11, PCGF3, PCK1, PCMT1, PCNX2, PDCD11, PDE1A, PDE3A, PDE9A, PDSS2, PECR, PELO, PEX11G, PGCKA1, PGLS, PHACTR1, PHACTR3, PHF21A, PHKB, PHYHIPL, PIGB, PIGBOS1, PIGS, PIK3C2G, PIK3R5, PIK3R6, PITHD1, PKN1, PLA2G15, PLCG2, PLCXD3, PLCZ1, PLEKHA5, PLEKHM2, PLEKHM3, PLOD2, PLPP4, PLPP5, PLSCR1, PLSCR5, PLXDC2, PLXNA4, PLXNC1, PNRC2, POLDIP2, POPDC1, POSTN, PPDPF, PPFIA2, PPFIBP1, PPIL4, PPP2CB, PPP2R3C, PPP2R5E, PPT1, PPWD1, PRDM16, PREX1, PRKCB, PRKCZ, PRKD1, PRLH, PRMT3, PRR16, PRRC2C, PSIP1, PSMD14, PTER, PTGR1, PTPRD, PTPRG, PTPRN, PUS7, PXMP4, PXYLP1, RAB11FIP4, RAB17, RAB27A, RAB2A, RAB30, RAB31, RAB4A, RABGAP1L, RAC1, RAD52, RAMAC, RAMP3, RAP2C, RAPGEF2, RAPH1, RASGEF1A, RASSF8, RBM34, REEP2, REEP4, RET, RGS7, RGS9, RHBDD1, RNASEH2B, RNF157, RNF170, RNF20, RNF4, RNGTT, ROBO1, ROR2, RORA, RPL11, RPL14, RPL37A, RPRM, RPS20, RPS6, RPS6KA2, RRM2B, RSU1, RUNX2, RUVBL1, RYR3, SALL1, SBF1, SCCPDH, SCML2, SDC1, SDF2, SDK1, SEC11A, SEC31B, SEC61A1, SEMA3E, SEMA6A, SEMA6D, SEPTIN6, SERTM1, SET, SFSWAP, SFTPC, SGCD, SGCZ, SGK1, SH2D6, SH3BGRL3, SH3BP5, SH3KBP1, SH3PXD2A, SH3YL1, SHISAL1, SIPA1L2, SLC10A7, SLC15A5, SLC16A12, SLC17A5, SLC22A15, SLC24A2, SLC24A3, SLC25A19, SLC25A21, SLC25A26, SLC25A34, SLC25A43, SLC25A5, SLC27A1, SLC28A3, SLC2A13, SLC30A4, SLC30A6, SLC30A8, SLC35F3, SLC39A8, SLC5A12, SLC5A7, SLC67A1, SLC6A1, SLC6A5, SLC7A3, SLC8A1, SLC9A9, SLCO4A1, SLF1, SLIT2, SLITRK6, SLK, SMC2, SMG6, SMIM12, SMIM14, SMYD3, SNRK, SNX12, SNX3, SOBP, SORCS3, SOX2, SOX5, SPAG16, SPAST, SPEN, SPG11, SPHKAP, SPIDR, SPOCK1, SPOUT1, SPP2, SPSB4, SPTLC1, SRGAP1, SRMS, SRR, SRSF10, SSH2, SSR3, ST8SIA1, ST8SIA4, ST8SIA6, STC2, STEEP1, STK26, STK3, STN1, STT3A, STX2, STX5, STXBP6, SUCLG2, SUCO, SUSD5, SV2C, SYTL5, TAB2, TAF6L, TAFA1, TAFA4, TAFA5, TANK, TASOR2, TBC1D13, TBC1D22A, TCF7L2, TENM1, TENM2, TENM4, TENT2, TESMIN, TET2, THEMIS, TIPARP, TLCD5, TMEM161B, TMEM169, TMEM223, TMEM267, TMEM82, TMEM86A, TMPRSS7, TNFRSF1A, TNNT3, TNS1, TOGARAM2, TOMM20, TPGS1, TPGS2, TRABD2A, TRAK1, TRIM71, TRPC4, TRPC7, TRPM1, TRPM8, TSHR, TSNARE1, TUBGCP6, UBE2A, UBE2F, UBE2K, UBE2O, UBE3D, UBP1, UBXN11, UGT1A1, UNC80, UQCRC2, USP33, USP40, USP46, USP8, UST, VGLL1, VGLL4, VIM, VPS13A, VPS35L, VSTM4, VTCN1, WAC, WASHC2C, WDR12, WDR7, WDR74, WFDC1, WNT8B, XKR9, XPO7, XRCC5, YKT6, YY2, ZBTB32, ZC3H12D, ZC3H15, ZDHHC12, ZDHHC20, ZFAND2B, ZFAND3, ZFP36L1, ZFYVE9, ZNF326, ZNF341, ZNF407, ZNF518B, ZNF592, ZNF638, ZNFX1, ZNRF2, ZZZ3

Column: Table2.xlsx-Table_S4-Unnamed_3
Caption: Click here for additional data file
Genes (937): A4GNT, AAR2, ABCB6, ABCB9, ABCC4, ABCC9, ABHD2, ABHD3, ABI2, ACE, ACER2, ACKR3, ACO1, ADAM9, ADAMTS17, ADAMTS3, ADAMTS7, ADAP2, ADAT1, ADCY6, ADCY7, ADCYAP1R1, ADD3, ADGRD1, ADGRF5, ADGRG2, ADGRL2, ADGRL3, ADGRL4, ADRB2, ADRM1, AFF2, AGAP3, AGMO, AGRP, AGTR1, AGTR2, AIFM2, AKAP6, AKAP7, ALDOB, ALS2, AMT, AMY2A, ANAPC1, ANGPT1, ANK1, ANKRD44, ANKRD66, ANKZF1, ANXA6, APBA1, ARF6, ARFGAP3, ARG2, ARHGAP18, ARHGAP26, ARHGAP5, ARHGAP8, ARHGEF3, ARID3C, ARID5B, ARL4C, ARMC1, ARMH3, ARSG, ASB1, ASB18, ASIC1, ASIC4, ASTN2, ASXL3, ATF3, ATG5, ATG9A, ATIC, ATP11A, ATP2B4, ATP6V0D1, ATP6V1H, ATP9A, ATXN1L, ATXN7L1, AUTS2, B3GLCT, B3GNT5, BACE2, BASP1, BCL2L11, BEND5, BET1L, BHLHE41, BIN3, BMP6, BPNT1, BRAF, BRD7, BRICD5, BRINP1, BRSK1, BTF3, BTF3L4, BUB1B, C1GALT1C1, C2CD2L, C2CD5, C3orf38, C5orf34, CACNA2D3, CACNG1, CACNG4, CALHM5, CALHM6, CAMK2B, CAPN6, CAPN7, CARF, CARMIL2, CC2D2A, CCDC149, CCDC171, CCDC66, CCDC88C, CCR2, CCSAP, CCSER1, CCSER2, CD226, CD247, CD28, CD36, CD44, CD99L2, CDH13, CDH4, CDHR4, CDK15, CEBPZ, CEBPZOS, CEP104, CEP112, CEP192, CEP43, CERS5, CFAP68, CFAP99, CGN, CHRDL2, CHRM2, CHST3, CHST6, CHST8, CIMIP2A, CKAP2, CLDN14, CLEC16A, CLGN, CNKSR2, CNOT1, CNR1, CNST, CNTN1, CNTN3, CNTN5, COBLL1, COL6A3, COLGALT2, COPS2, COPS8, COQ10B, COX14, COX20, COX5B, CPLX1, CPM, CPNE4, CPT1A, CRADD, CRB2, CREB3L2, CREB5, CREBBP, CRISP3, CRISPLD2, CRNKL1, CRTAM, CRYAB, CSF1R, CSF2RA, CSRNP1, CSTA, CTBP1, CTCF, CTDSPL2, CTLA4, CTNNA2, CTTNBP2NL, CUL4B, CXXC4, CYB5R1, CYP2C18, CYTH3, DAB1, DAG1, DAGLB, DCTN3, DCTN4, DCX, DDX4, DENND2B, DENND5A, DES, DESI2, DEXI, DFFB, DGKB, DGKI, DGKQ, DHODH, DIDO1, DLGAP1, DLGAP4, DMTN, DNAI1, DNAJB2, DNAJC1, DNASE1L3, DNPEP, DOK2, DPAGT1, DPP10, DPP6, DPT, DPYSL3, DUSP19, DUSP29, DYRK3, E4F1, EBF1, ECT2, EDA2R, EDAR, EDIL3, EEPD1, EFNB1, EFR3A, EGFR, EGR3, EIF1B, EIF2D, EIF2S3, EIF3J, ELP4, EML4, ENHO, EPHA1, ERC2, ERP44, ESCO1, ESRRG, ETNK2, EVA1C, EXOC7, F9, FAABTP, FADS2, FAM120A, FAM13A, FAM162A, FAM20A, FAM217B, FAM219A, FARP1, FARS2, FASLG, FBXL17, FBXL2, FBXL22, FBXL5, FDXACB1, FGD5, FGD6, FGF14, FGFR1, FGFRL1, FLNB, FN1, FOXC2, FOXD1, FOXJ1, FOXP1, FST, FSTL4, FSTL5, FYN, GAB1, GABARAPL2, GABBR2, GABRP, GALNT13, GALNTL6, GAREM1, GAS7, GATA5, GATA6, GATD1, GBE1, GBX2, GCK, GFRA1, GGH, GLB1L, GLIS1, GLP2R, GLRX3, GM2A, GMIP, GNB4, GNL2, GOLGA7, GORASP1, GPAT4, GPATCH1, GPC3, GPC5, GPD1, GPR139, GPR158, GPR19, GPR50, GPR68, GPX3, GRID2, GRID2IP, GRIK2, GRM5, GRM7, GSG1L2, GSTCD, GTF3C1, GUCY2C, H2AX, H2AZ2, HACD2, HAO1, HCRTR2, HECW2, HELZ, HEMK1, HERC1, HGFAC, HHLA1, HINT3, HK2, HMBS, HMGB3, HMGCS1, HMGXB3, HS3ST5, HSPB2, HSPD1, HSPE1, HTR1B, IARS2, IFT54, IGF1R, IGF2, IKZF1, IKZF2, IL15, IL31RA, IL6ST, IMMP1L, IMMP2L, IMP3, IMPDH2, INPP4B, INPP5D, INTS7, IP6K1, IPO5, IPO7, IRAK1BP1, ISL1, IST1, ITGA2, ITGA4, ITGBL1, ITPK1, ITSN1, JAG2, JAKMIP2, JAM3, KARS1, KAT14, KAT6B, KATNA1, KATNIP, KBTBD8, KCNH6, KCNH7, KCNIP1, KCNIP2, KCNJ3, KCNJ6, KCNK16, KCNK17, KCNN3, KCNQ3, KCNQ5, KCNT2, KCTD15, KDELR2, KERA, KIAA0753, KIAA1328, KIF16B, KIF26B, KIF6, KIRREL3, KLF12, KLHDC1, KLHDC2, KLHL2, KLHL32, KPNA1, KPNA5, KRT12, KRT13, KRT14, KRT222, KRT23, KRT24, KRT40, LAMA1, LAMA5, LARGE1, LAT2, LATS1, LCORL, LDB2, LDLRAD3, LETM1, LINGO1, LMO1, LMO3, LPCAT2, LPGAT1, LRAT, LRBA, LRGUK, LRIG2, LRP11, LRP3, LRP5, LRRC18, LRRC47, LRRC4C, LRRC56, LRRFIP1, LRRN3, LRTM1, LUM, LYPLAL1, LYSET, LYSMD2, MACROH2A2, MAEA, MAF, MAGI2, MAGI3, MAP10, MAP3K21, MAPKAPK2, MARCKS, MARF1, MATN2, MBNL3, MC2R, MCF2, MCF2L2, MCTP1, MCTS1, MEP1A, METTL16, MFAP3L, MFN1, MGME1, MICAL2, MID2, MIPOL1, MIS18A, MISO1, MIX23, MKRN2, MKRN2OS, MLPH, MLST8, MMP2, MNAT1, MND1, MOB4, MOCOS, MOCS2, MORF4L2, MOS, MRAP2, MREG, MRPL3, MRPL50, MRPS25, MRPS33, MSN, MTFR1, MTHFSD, MTMR1, MTMR8, MTNR1A, MYBBP1A, MYBL1, MYH11, MYH7B, MYLK, MYO6, NAALADL2, NADSYN1, NAIF1, NAV2, NAV3, NBAS, NCAM2, NCAPD3, NCAPG, NCBP2, NCEH1, NCKAP1, NCOA2, NCOA7, NDE1, NDRG1, NDUFAF4, NDUFAF7, NEK3, NEK5, NELFB, NEMF, NEU2, NFAT5, NFATC2, NHSL2, NICN1, NIM1K, NINJ2, NKAIN3, NKRF, NKX3-2, NKX6-3, NLGN1, NLGN4Y, NOB1, NOVA1, NOX4, NPAS3, NPBWR1, NPHS2, NPM2, NQO1, NR2C2, NR3C2, NRXN1, NUDCD3, NUDT14, NUP35, NWD1, NWD2, NXNL1, OBSL1, ODF2, OGFOD2, OGFRL1, OR5AS1, ORM1, OSBPL2, OSBPL5, OVOL2, PACC1, PACSIN2, PAFAH2, PAIP1, PANK1, PANK3, PAPSS1, PAQR7, PARD3, PBXIP1, PCDH7, PCK1, PCMT1, PCNX2, PCSK2, PDE3A, PDE4D, PDIK1L, PDLIM1, PECAM1, PELO, PET117, PGAP1, PGLS, PGP, PGPEP1L, PHACTR3, PHKA2, PHLPP2, PIGL, PITPNM3, PKIA, PLA2G7, PLA2R1, PLAG1, PLBD1, PLCH1, PLEKHA2, PLEKHA5, PLOD2, PLSCR1, PLXNB2, PLXND1, PMVK, PNPLA4, PNPLA7, POGZ, POLD3, POLG2, POT1, POU2F1, PPFIA2, PPFIBP1, PPIL4, PPP1R3D, PPP1R3E, PPP1R9B, PPP4R3A, PRCP, PRDM2, PRDM6, PRKAR1A, PRKD3, PRLH, PRMT7, PRMT9, PSIP1, PSMB4, PSMD13, PSMD14, PSMD7, PSME4, PTBP2, PTCHD1, PTGES2, PTK2, PTPN12, PTPN2, PTPN4, PTPRM, PTPRN, PTPRQ, PUS7, PXYLP1, PYGO2, QRICH1, RAB17, RAB3GAP2, RAB4A, RABGAP1L, RAC1, RAF1, RALYL, RAPGEF2, RAPH1, RARB, RASA3, RASD2, RASSF5, RBBP8, RBSN, RC3H1, RCOR3, RD3, RELN, RFC2, RFTN2, RFX4, RGL1, RGS17, RHBDL3, RHOBTB1, RHOT1, RIC8A, RIC8B, RIMS2, RIPOR1, RLBP1, RNASET2, RNF157, RNF169, RNF20, RNF4, ROBO1, RPP25L, RPS6, RRP7A, RSPO1, RSU1, RTN4, SATB2, SCAF4, SCAPER, SCCPDH, SCG3, SCOC, SCUBE2, SEC22C, SECISBP2L, SEH1L, SEMA3A, SEMA6D, SEPTIN11, SEPTIN6, SERPINB11, SERPINB5, SERTAD4, SETD6, SF3B1, SFSWAP, SFXN5, SH3BP5, SH3KBP1, SHC1, SHISAL1, SIRT3, SKP1, SLC10A7, SLC15A5, SLC17A8, SLC17A9, SLC1A7, SLC24A2, SLC25A21, SLC25A25, SLC25A43, SLC25A5, SLC26A7, SLC27A1, SLC2A13, SLC30A2, SLC30A8, SLC35B3, SLC35F1, SLC35F3, SLC38A11, SLC38A9, SLC4A10, SLC4A7, SLC5A12, SLC6A2, SLC6A6, SLC7A10, SLC7A6OS, SLC9A1, SLC9A9, SLCO3A1, SLCO4A1, SLIT2, SLIT3, SMARCD1, SMIM3, SMPDL3A, SNIP1, SNRPE, SNX5, SOAT1, SOX13, SOX5, SPAG16, SPATA6, SPG11, SPP2, SPSB4, SSPN, ST3GAL4, ST6GALNAC3, ST8SIA1, STAC, STAU1, STEEP1, STK24, STK32A, STMN1, STMN2, STRBP, STX10, STX2, SUCLG2, SUCO, SUGCT, SULT6B1, SUPT3H, SUSD6, SYNJ1, SYT14, TAB2, TACC1, TAF4, TAFA2, TALDO1, TANC2, TAS2R7, TASOR, TAT, TBC1D5, TBC1D8, TBL1XR1, TCAIM, TCF7, TCF7L2, TDRD7, TENM1, TENM2, TENM3, TENT5A, TENT5B, TERF2IP, THSD7B, TLL1, TLL2, TLN1, TM2D2, TMEM17, TMEM184C, TMEM192, TMEM198, TMEM231, TMEM267, TMEM63A, TMOD1, TMOD2, TMX4, TNFRSF1A, TNIP1, TNIP3, TOGARAM2, TP73, TPD52L2, TPGS2, TPM2, TRABD, TRAF5, TRAP1, TRAPPC3L, TRH, TRHDE, TRIM2, TRIM63, TRIO, TRMT11, TRMT61B, TRPA1, TRPC4AP, TRPM6, TRPM8, TSPAN8, TSTD2, TTC7A, TUBB4B, TWIST2, TXNRD3, UBAC2, UBASH3B, UBE2A, UBE2F, UBE2G1, UBE2N, UBE3C, UBE3D, UBR2, UBR7, ULK1, UNC5C, URB1, USP10, USP3, USP40, UST, VAX1, VEZT, VPS11, VPS36, VPS37B, VPS37D, VPS51, VTCN1, VTI1B, VXN, WDR12, WDR43, WDR48, WDR72, WIPI1, WNK1, WT1, WWP2, XPO1, XPO7, XPR1, XYLT1, YKT6, ZBTB46, ZC3H12D, ZCCHC17, ZCCHC24, ZDHHC4, ZDHHC8, ZFAND2B, ZFC3H1, ZFHX4, ZFYVE19, ZFYVE26, ZFYVE9, ZMAT4, ZMIZ1, ZNF143, ZNF407, ZNF518B, ZNF639, ZNF821, ZUP1

Column: Table2.xlsx-Table_S5-Unnamed_3
Caption: Click here for additional data file
Genes (648): A1CF, AAGAB, AAK1, ABCE1, ABHD14B, ABHD17B, ABHD4, ABL1, ACADSB, ACER1, ACSL1, ADAM11, ADAMTSL1, ADARB1, ADCY8, ADGRB1, ADGRD1, ADH4, ADH6, ADORA2A, ADRA2C, ALOX5, ANGPT1, ANKHD1, ANKRA2, ANKRD33B, ANO10, ANOS1, AP1M1, APLF, APOOL, ARB2A, ARFGEF3, ARHGEF39, ARSH, ASAP3, ASB5, ATG4C, ATP13A4, ATP6AP2, ATPSCKMT, AUH, BAG2, BANK1, BANP, BAP1, BARHL1, BATF3, BCLAF1, BCOR, BICDL1, BIVM, BLOC1S6, BRS3, BTF3, C21orf58, C8A, C8B, CA5B, CAAP1, CACNA1B, CACNA1H, CACNA2D3, CADPS2, CAMK2D, CAMK4, CAMKMT, CAPN7, CARMIL1, CASP2, CASTOR2, CCBE1, CCDC102B, CCDC125, CCDC191, CCDC88C, CCDC91, CCDC92, CCNA1, CCND2, CCSAP, CD276, CD47, CDC23, CDC42BPA, CDC50A, CDCA3, CDK6, CDKN1B, CDX4, CENPU, CEP85, CEP85L, CERK, CERS5, CFAP77, CGGBP1, CHIC1, CHST8, CIB3, CISH, CIT, CLASP2, CLCN1, CLMP, CNKSR2, CNOT4, CNRIP1, COG5, COL18A1, COMMD10, COPS2, COPS4, COQ8A, COX14, COX7A2, COXFA4L3, CPS1, CRAMP1, CRLF1, CRTC1, CRYBG2, CSNK2A1, CTNNA3, CUX1, CYP2C18, CYP46A1, DBF4, DCLK1, DCTN3, DDX31, DEGS2, DEPTOR, DEUP1, DGLUCY, DLC1, DLG5, DMD, DMGDH, DMRT1, DMTN, DNAH10, DNAH5, DNAI1, DNER, DOHH, DOK5, DPYSL3, DRC4, DSCAM, DTWD2, DYNC2I2, EFTUD2, EGR1, EGR2, EIF2B3, EIF3H, ELF1, ELMO1, ELOVL2, ELP4, ENAH, ENHO, ENO2, EPHA3, EPHB6, EPHX1, ERCC5, ERG, ERO1B, ETS2, EVL, EYA2, FAM120B, FAM171A1, FAM177A1, FAM32A, FAR2, FAT1, FAT4, FBN1, FBXL17, FBXL22, FBXO42, FBXO48, FGD3, FGF13, FGF23, FHIT, FIBCD1, FILIP1, FIRRM, FLVCR1, FOSB, FOXD1, FOXN4, FZR1, GABPB1, GALK2, GALNT14, GARRE1, GASK1B, GFPT1, GFRA3, GHRH, GIPC2, GJC2, GJC3, GLI2, GLS2, GNB3, GNE, GNG4, GOLGB1, GPR137B, GPR62, GPR68, GRAMD1C, GRAMD4, GREB1, GRHL3, GRID2, GRM5, GSTA2, GSTA3, GSTA4, GSTO2, GTF2H1, GTF3C4, GTPBP6, GUCY2C, GXYLT2, HAUS3, HCLS1, HELB, HHAT, HIF3A, HIKESHI, HNRNPA0, HPS5, HTATSF1, HTT, IBA57, IFT57, IFT74, IKZF5, IL13RA1, IL1RAPL1, INPP5K, INSR, INVS, IPO8, IQCH, IQGAP1, IRX2, ITPRIP, ITSN1, JAKMIP2, JAZF1, KALRN, KAT6B, KAZN, KCNB2, KCNH5, KCNIP4, KCNK13, KCNK9, KCNMA1, KCNQ1, KCNT2, KDM2A, KDM3B, KDM4C, KIAA0825, KIAA1217, KIAA1328, KIF12, KIFAP3, KLHL3, KLHL42, LATS2, LCORL, LDHA, LDLRAD4, LHFPL6, LIMA1, LIMS1, LIN54, LMBRD2, LMO3, LNX1, LRP11, LRP1B, LRRC23, LRRFIP2, LSAMP, LSM14A, MACROH2A2, MANSC4, MAP10, MAP3K21, MAP4K3, MAPKAP1, MAPKAPK3, MARF1, MAST4, MC1R, MCC, MCTP1, MDGA1, MED27, MED30, MEIS2, METAP1, METTL27, MFSD6, MGMT, MIPOL1, MLLT1, MMP28, MNS1, MRPL17, MRPS28, MRPS35, MTFR2, MXD4, MYO1B, MYO1C, MYO1H, MYO7A, MYO9B, MYOM1, MYOM2, NADK2, NAP1L4, NAPRT, NBEA, NCAPG, NCKIPSD, NCOA1, NDC80, NDE1, NDST3, NEBL, NEMP2, NETO1, NFATC2, NFATC3, NFIA, NFIC, NFKB1, NFU1, NHS, NIPAL3, NKAIN2, NOL6, NOL9, NPM2, NPTN, NR3C1, NR3C2, NR4A3, NRIP3, NSL1, NTN4, NTPCR, ONECUT2, OPA3, OPRD1, OTOGL, OTUD4, PAFAH1B2, PARD3, PARP3, PCBP4, PCCA, PCF11, PCGF3, PCMT1, PCNT, PCNX2, PCSK2, PDE10A, PDE3A, PDGFC, PDIA5, PDZRN3, PECAM1, PECR, PELO, PER3, PHLDA2, PHTF1, PHYHIP, PIGN, PIK3C2B, PIK3C2G, PIK3CG, PIK3R4, PKN1, PLA2G15, PLAA, PLBD1, PLEK, PLEKHA5, PLEKHA6, PLEKHG5, PLN, PLPP3, PLPP4, PLSCR1, PLXNA4, PLXNB2, POGLUT2, POLDIP2, POLG2, POLR3A, POMGNT2, POR, POSTN, PPARG, PPARGC1A, PPFIA2, PPM1B, PPP1R3C, PPP2R2B, PPP2R3C, PPP3CA, PPP3R1, PPP4R2, PRDM1, PRDM16, PRDM6, PREPL, PREX2, PRIM2, PRKAR2B, PRKCE, PRKN, PRMT8, PSMD14, PSTPIP1, PTBP2, PTPN22, PTPN3, PTPRQ, PUS10, PXDN, PXYLP1, QPCT, QTRT2, RAB11FIP5, RAB23, RAB2A, RAB30, RAB38, RAB3C, RAB4A, RAB8A, RAD51B, RAMP3, RAPGEF2, RAPGEF4, RASGEF1B, RBM10, RCAN3, RCC1L, RCN2, RCOR3, REEP2, REL, RERG, RET, RGS6, RHOBTB1, RHOH, RHOJ, RIC1, RIMBP2, RIMKLB, ROBO1, RPL7L1, RPN2, RPP25L, RPS6KA5, RPS6KA6, RSBN1, RUNDC3B, RYBP, SCAPER, SCGN, SCUBE2, SCYL3, SDC2, SEC24B, SEMA3G, SEMA6D, SET, SFXN5, SH3BGRL3, SH3KBP1, SHQ1, SIK3, SKAP2, SKP2, SLC13A2, SLC16A7, SLC17A9, SLC1A3, SLC25A26, SLC25A36, SLC25A40, SLC25A42, SLC30A4, SLC30A6, SLC37A2, SLC44A3, SLC46A1, SLC49A3, SLC4A10, SLC67A1, SLCO3A1, SLF1, SLIT2, SMCHD1, SMG1, SNAP47, SNTG1, SNTG2, SNX24, SORCS1, SORCS2, SOX1, SOX5, SPAST, SPATA4, SPECC1L, SPON1, SPTLC3, SPTY2D1, SRBD1, SRP9, SRPX, SS18L2, ST6GALNAC1, ST6GALNAC2, ST6GALNAC3, STAG3, STAT1, STAT4, STK26, STK32A, STX2, SUCLG2, SUGCT, SULF2, SYCP2L, SZRD1, TAC1, TAF15, TAFA4, TAFA5, TAGLN3, TANK, TATDN3, TBC1D20, TBC1D22A, TBX15, TBX3, TCEA3, TCERG1L, TCF25, TDP1, TEK, TENM3, TENM4, TEX9, TGFBR1, TGFBR3, THADA, THAP12, THBS2, THEMIS, TIMP4, TLL2, TMEM144, TMEM161A, TMEM26, TMEM59L, TMTC1, TMX3, TNFRSF19, TNFRSF25, TOX3, TP53BP1, TPD52, TPGS2, TPI1, TPK1, TPM4, TRAF5, TRAK1, TRAPPC9, TRIP12, TRMT11, TRPC4, TRPM3, TSG101, TSNARE1, TSPAN4, TTC7B, TUBGCP4, TXNRD1, UBE2R2, UBN2, UBP1, UBXN11, UEVLD, UNC13B, USE1, USP3, USP34, USP5, USP8, UVRAG, VAMP3, VGLL1, VMA12, VTN, VWC2, WDR17, XPO7, XRCC5, YWHAZ, YY2, ZBED1, ZBTB44, ZBTB48, ZDHHC23, ZMIZ1, ZNF236, ZNF366, ZNF438, ZNF451, ZNF654, ZNF711, ZNF804A, ZPBP
